Paper: PMC7160148
Gene lists read by software from the paper's tables and supplementary files (Rummagene). Names were converted to human gene symbols, whatever the organism studied; row order is not kept.

Column: 41598_2020_63516_MOESM1_ESM.docx-1-Candidate_Gene
Caption: predominantly AI sires. The number of progenies by sire is shown in Supplementary Fig. **S1**  Supplementary Information
Genes (6): FCER1G, IGFBP2, NR1I3, PLAG1, PRNP, SMARCAL1

Column: 41598_2020_63516_MOESM1_ESM.docx-2-Candidate_Genes
Caption: predominantly AI sires. The number of progenies by sire is shown in Supplementary Fig. **S1**  Supplementary Information
Genes (53): ABCC8, ACSS3, ADAMTS18, ADAMTS4, ADAT1, APOA2, ARHGAP30, B4GALT3, CHCHD7, CNTNAP4, DEDD, DKK2, F11R, FCER1G, IGFBP2, IGFBP5, ILDR2, KARS1, KCNC1, KCNJ11, KCNU1, KLHDC9, LYN, MOS, MYOD1, NDUFS2, NECTIN4, NIT1, NR1I3, NUCB2, NUDT7, OPRK1, PCP4L1, PFDN2, PLAG1, POGK, PPOX, PPP1R12A, RPS20, SDR16C5, SERGEF, SHOX, SMARCAL1, TADA1, TERF2IP, TGS1, TMEM68, TOMM40L, TSTD1, UFC1, USF1, USH1C, USP21
